Paper: PMC10784160
Gene lists read by software from the paper's tables and supplementary files (Rummagene). Names were converted to human gene symbols, whatever the organism studied; row order is not kept.

Column: mmc2.xls-Sheet1-ID
Caption: Multimedia component 2
Genes (10): NDUFS1, SLC3A2, NCKAP1, NUBPL, GYS1, SLC7A11, OXSM, RPN1, NDUFA11, LRPPRC
